Paper: PMC11934998
Source: Rummagene, which extracts columns of genes from supplementary tables. Genes are given as human symbols even where the study used another organism, and not in the table's order.

Column: SMSC-4-2400101-s001.pdf-1-Gene
Genes (8): ALK, CDK6, EGFR, FGFR2, MET, NRAS, ROS1, SMAD4

Column: SMSC-4-2400101-s001.pdf-1-Unnamed_0
Genes (6): BRAF, CHEK2, ERBB2, FGFR3, MTOR, SMO

Column: SMSC-4-2400101-s001.pdf-1-Unnamed_1
Genes (8): AKT1, EGFR, ERG, FGFR4, MET, MYC, NTRK1, TP53

Column: SMSC-4-2400101-s001.pdf-1-Unnamed_2
Genes (7): APC, DDR2, ERBB2, ETV1, FLT3, MYCN, NTRK3

Column: SMSC-4-2400101-s001.pdf-1-Unnamed_3
Genes (6): AR, CCND1, ERBB3, FGFR1, GNA11, IDH1

Column: SMSC-4-2400101-s001.pdf-1-Unnamed_4
Genes (7): ARAF, CCND2, ERG, FGFR2, GNAQ, IDH2, PTEN

Column: SMSC-4-2400101-s001.pdf-1-Unnamed_5
Genes (7): CCND1, CCND3, ESR1, FGFR3, GNAS, KIT, RAF1

Column: SMSC-4-2400101-s001.pdf-1-Unnamed_6
Genes (7): CCND2, CDK4, ETV1, HRAS, KRAS, MET, RET

Column: SMSC-4-2400101-s001.pdf-1-Unnamed_7
Genes (6): CCND3, CDK6, FBXW7, MYC, NTRK1, ROS1

Column: SMSC-4-2400101-s001.pdf-1-Unnamed_8
Genes (5): CDK4, FGFR1, MYCN, NTRK3, SF3B1

Column: SMSC-4-2400101-s001.pdf-2-Unnamed_2
Genes (6): EGFR, ERBB2, FBXW7, KRAS, MET, TP53
